Paper: PMC12293815
Gene lists read by software from the paper's tables and supplementary files (Rummagene). Names were converted to human gene symbols, whatever the organism studied; row order is not kept.

Column: cells-14-01081.nxml-Table_2-Primer_Sequence
Genes (5): FSTL1 CSPG4 GAPDH VEGFA MARCKS
